Paper: PMC10981939 (part 1 of 2)
Source: Rummagene, which extracts columns of genes from supplementary tables. Genes are given as human symbols even where the study used another organism, and not in the table's order.

Column: NIHMS1974258-supplement-Source_data_ED_1.xlsx-ExtendedDataFigure_1-GeneSymbol
Genes (1008): A2M AARS1 AASS ABAT ABCE1 ABCF1 ABHD14B ABRACL ACAA2 ACAD9 ACADL ACADM ACADS ACADSB ACADVL ACAT1 ACLY ACO2 ACP1 ACSL1 ACTB ACTG2 ACTN4 ACTR2 ADAMTS3 ADH1B ADH5 ADK ADRM1 ADSL ADSS2 AFG3L2 AGL AHCY AHSA1 AIFM1 AIMP1 AK2 AKR1A1 AKR1B1 AKR1B10 AKR1C2 AKR1C8 AKR7A2 AKT2 ALB ALDH16A1 ALDH18A1 ALDH2 ALDH3A2 ALDH6A1 ALDH7A1 ALDH9A1 ALDOA ALDOC ALG8 ALOX15B ALOXE3 AMDHD1 AMT ANP32A ANP32B ANP32E ANXA1 ANXA3 ANXA4 ANXA5 ANXA7 AOX1 AP1B1 AP1G1 AP2B1 AP2M1 APEX1 APOB APOOL ARCN1 ARF1 ARHGDIA ARL3 ARL6IP5 ARL8B ARMC3 ARPC1A ARPC2 ARPC5 ASL ATAD3B ATIC ATL3 ATOX1 ATP1A1 ATP5F1A ATP5F1B ATP5F1C ATP5F1D ATP5F1E ATP5IF1 ATP5MC2 ATP5MF ATP5MG ATP5MJ ATP5MK ATP5PB ATP5PD ATP5PO ATP6V1A ATP6V1B2 ATP6V1H BAG6 BCAP31 BDH2 BHMT BKGD BOLA2B BPNT1 BSG BTF3 BTF3L4 BZW1 C1QBP C2orf76 CAB39L CAD CALM1 CALR CAMK2B CAND1 CAP1 CAPN1 CAPN2 CAPN8 CAPNS1 CAPZA1 CAPZA2 CAPZB CARHSP1 CARS1 CAT CBR1 CCDC25 CCT2 CCT3 CCT4 CCT5 CCT6A CCT7 CCT8 CDC37 CDC42 CDV3 CFL1 CHMP1A CIAPIN1 CIRBP CISD1 CKB CKM CLIC1 CLINT1 CLNS1A CLTB CLTC CMPK1 CNDP2 COPA COPB1 COPB2 COPG1 COPG2 COPS2 COPZ1 COQ6 CORO1C COTL1 COX4I2 COXFA4 CPNE1 CPNE3 CPT2 CRAT CRYZL1 CS CSDE1 CSE1L CSNK2A1 CSRP2 CSTB CTPS1 CTSC CTTN CUL3 CUL9 CYB5R3 CYC1 CYCS CYP2E1 CZIB DAO DAPL1 DARS1 DBI DBNL DBT DCLRE1A DCPH1 DCTN1 DCTN2 DDAH1 DDB1 DDOST DDT DDX1 DDX20 DDX39B DDX3X DDX4 DDX6 DECR2 DENR DHDH DHFR DHTKD1 DHX9 DLAT DLD DLGAP5 DLST DNA2 DNAJA2 DNAJB11 DNM1L DNMT1 DNPEP DPCD DPP3 DRG2 DTYMK DUT DYNC1H1 DYNC1I2 DYNLL1 DYNLL2 ECH1 ECHS1 ECI1 ECPAS EDN3 EEF1A1 EEF1B2 EEF1D EEF1G EEF2 EFTUD2 EHD4 EIF1AX EIF2A EIF2B1 EIF2B4 EIF2B5 EIF2S1 EIF2S2 EIF2S3 EIF3A EIF3B EIF3CL EIF3D EIF3G EIF3H EIF3I EIF3L EIF4A1 EIF4A3 EIF4B EIF4E EIF4E3 EIF4EBP2 EIF4ENIF1 EIF4G1 EIF4H EIF5A EIF5B EIF6 ELP2 EMC1 EML2 EML4 ENDOU ENO1 EPRS1 ERLIN2 ERO1A ESD ESPL1 ETF1 ETFA ETFB ETFDH ETHE1 FABP4 FAM162A FARSA FARSB FASTKD2 FAU FCGBP FDXR FECH FEN1 FH FKBP10 FKBP1A FKBP2 FKBP3 FKBP4 FLNA FLNB FLNC FNTA FSCN1 FTCD FTH1 FUBP1 FUCA1 FUS G3BP1 G6PD GALE GALM GAMT GANAB GAPDH GARS1 GART GBE1 GBP1 GCA GCN1 GDI2 GET3 GLO1 GLOD4 GLOD5 GLRX GLRX3 GLRX5 GLUD1 GMDS GMFB GMPS GNAL GNL1 GNPDA1 GOT1 GOT2 GPD1 GPI GPX1 GPX4 GPX7 GRB2 GRHPR GSN GSTA1 GSTM1 GSTO1 GSTT1 GTPBP6 GYG1 GYS1 H1-8 H2AX H3C15 H6PD HABP4 HACL1 HADH HADHA HADHB HARS1 HAT1 HBZ HDAC10 HDLBP HEXB HIBADH HIBCH HINT1 HMBS HMGB2 HMGB3 HNRNPA0 HNRNPA1 HNRNPAB HNRNPD HNRNPDL HNRNPK HPCAL1 HPF1 HPGDS HSD17B10 HSD17B4 HSD17B6 HSDL2 HSP90AB1 HSP90B1 HSPA14 HSPA4 HSPA5 HSPA8 HSPA9 HSPD1 HSPE1 HUWE1 HYOU1 IARS1 IARS2 IDE IDH1 IDH2 IDH3A IDH3B IDH3G IDI1 IGF2BP3 IKZF4 ILF2 IMMT IMPDH1 IPO5 IPO7 IPO9 ITLN2 ITPR1 IVD JPT1 KARS1 KIF15 KIF20A KIF5B KPNA2 KPNA3 KPNA6 KPNB1 KRT18 KRT19 KRT5 L2HGDH LAP3 LARS1 LBH LDHA LDHB LGALS3 LIG1 LOC102724023 LONP1 LRPPRC LRRC40 LSM2 LSM6 LSR LTA4H LTF LYPLA1 LYPLA2 MAP2K1 MAP4 MAPK1 MAPRE1 MARS1 MCCC1 MCCC2 MCM2 MCM3 MCM4 MCM5 MCM6 MCM7 MDH1 MDH2 ME2 METAP1 METAP2 METTL26 MGST3 MICOS13 MIF MLEC MOV10 MPC2 MPST MRI1 MRPL13 MRPL2 MRPS11 MRPS31 MSH2 MSN MTAP MTARC1 MTCH2 MTHFD1 MTHFD1L MTPN MVP MXRA8 MYDGF MYG1 MYH10 MYH9 MYL6 NAA15 NAA35 NACA NADSYN1 NAGK NANS NAP1L1 NAPG NARS1 NASP NAXD NAXE NCLN NDRG2 NDUFA10 NDUFA11 NDUFA12 NDUFA13 NDUFA9 NDUFB11 NDUFB5 NDUFS1 NDUFS2 NDUFS3 NDUFS4 NDUFS6 NDUFV1 NECAP1 NEMF NHERF1 NIPSNAP3A NIT2 NME2 NME4 NMRAL1 NMT1 NMT2 NNT NPEPL1 NPM1 NPM2 NQO1 NSF NSFL1C NSUN2 NTAN1 NTMT1 NUBP1 NUCLEOLIN NUDC NUDCD1 NUDT16 NUDT9 NUP155 NUP205 NUP62 NUP98 NUTF2 NXPE2 OAT ODC1 OGDH OGDHL OGFR OLA1 OVCH1 OXCT1 OXSR1 P4HB PA2G4 PABPC1 PABPC1L PABPC4 PADI2 PAFAH1B1 PAICS PAK2 PAN2 PARK7 PARN PARP1 PC PCBD2 PCBP2 PCCA PCCB PCK2 PCMT1 PCNA PCYOX1 PDAP1 PDCD5 PDCD6IP PDHA1 PDHB PDHX PDIA3 PDIA4 PDIA6 PDLIM1 PEBP1 PEPD PFAS PFKM PFN1 PGAM2 PGD PGK1 PGM1 PGM2 PGM3 PGPEP1 PHB1 PHB2 PHGDH PHPT1 PIN1 PIN4 PITHD1 PITRM1 PIWIL1 PKM PLAA PLIN2 PLIN3 PLPBP PLS3 PMM2 PNPO POLA1 POLD1 POLR2C POLR3E PON2 PPA1 PPA2 PPIB PPID PPIF PPIH PPL PPM1A PPP2CA PPP2R1B PPP2R2A PPP2R2D PPP5C PRDX1 PRDX2 PRDX3 PRDX4 PRDX5 PRDX6 PREP PRIM1 PRKACA PRKAR2A PRKCSH PRKRA PRMT1 PRMT5 PRORP PRPF19 PRPF8 PRPS1 PRPS2 PRXL2B PSAT1 PSMA1 PSMA2 PSMA3 PSMA4 PSMA5 PSMA6 PSMA7 PSMB1 PSMB2 PSMB3 PSMB4 PSMB5 PSMB6 PSMB7 PSMC1 PSMC2 PSMC3 PSMC4 PSMC5 PSMC6 PSMD1 PSMD10 PSMD11 PSMD12 PSMD13 PSMD14 PSMD2 PSMD3 PSMD4 PSMD6 PSMD7 PSMD8 PTER PTGES3 PTGR1 PTPA PTRH2 PUDP PURA PYGL QARS1 QDPR RAB10 RAB11B RAB1A RAB44 RAB5A RABGGTA RACK1 RAD23B RAN RANBP1 RARS1 RBBP7 RBP1 RBP2 RCC2 REEP5 REEP6 RHEB RIDA RIF1 RNF113A RNPEP RPA1 RPAP1 RPE RPIA RPL10 RPL11 RPL12 RPL13 RPL13A RPL14 RPL15 RPL17 RPL18 RPL18A RPL19 RPL21 RPL22 RPL23 RPL23A RPL24 RPL26 RPL27 RPL27A RPL28 RPL29 RPL3 RPL30 RPL31 RPL32 RPL34 RPL35 RPL35A RPL36A RPL37 RPL37A RPL38 RPL39 RPL4 RPL5 RPL6 RPL7 RPL7A RPL8 RPLP0 RPLP1 RPLP2 RPN1 RPN2 RPS10 RPS11 RPS12 RPS13 RPS14 RPS15 RPS15A RPS16 RPS17 RPS18 RPS19 RPS2 RPS20 RPS21 RPS23 RPS24 RPS25 RPS27L RPS28 RPS3 RPS3A RPS4X RPS5 RPS6 RPS6KA3 RPS7 RPS8 RPS9 RPSA RRM1 RTCA RTCB RTN3 RTN4 RUVBL1 RUVBL2 S100A11 SAE1 SAMM50 SARS1 SAT2 SCP2 SDHB SDHC SEC23B SEC63 SEPTIN2 SEPTIN7 SEPTIN9 SERBP1 SERPINB1 SERPINB6 SET SF3B1 SFXN1 SGTA SH3BGRL SH3BGRL3 SHMT1 SHMT2 SIRT5 SKIC3 SKIC8 SKP1 SLC25A10 SLC25A11 SLC25A13 SLC25A20 SLC25A3 SLC25A5 SMARCA5 SMARCC1 SMC2 SND1 SNRNP200 SNRPD2 SNRPG SNRPN SNU13 SNX3 SOD1 SOD2 SORD SPR SRI SRM SRPK1 SRSF2 SRSF5 SSB SSBP1 SSRP1 ST13 STIP1 STMN1 STRAP STT3A STXBP2 SUB1 SUCLA2 SUCLG1 SUCLG2 SULT6B1 SUMO2 SUN1 SUPT16H SYNCRIP TACC3 TAF15 TAGLN2 TALDO1 TARS1 TBCA TBCB TCP1 TES TFRC THAP4 THOP1 THUMPD3 TIA1 TIMM50 TKT TKTL2 TLN1 TLN2 TMSB15A TNIK TP53I3 TPI1 TPR TPT1 TRIM28 TRIM69 TRIP13 TRMT112 TSN TSTD1 TTLL12 TUBA1A TUBA1B TUBA3C TUBB2B TUBB4B TUFM TXN TXNDC17 TXNDC5 TXNDC9 TXNL1 TXNRD1 TYMS U2AF2 UBA1 UBA2 UBA5 UBA6 UBC UBE2D2 UBE2D4 UBE2G1 UBE2I UBE2K UBE2L3 UBE2M UBE2N UBE2O UBE2V1 UBE2V2 UBLCP1 UCHL1 UCHL3 UCHL5 UFD1 UGP2 UMPS UPF2 UQCRC1 UQCRC2 UQCRQ UROC1 USP10 USP14 USP5 USP7 VAPB VARS1 VAT1 VCL VCP VCPKMT VDAC1 VDAC2 VDAC3 VLDLR VPS26B VPS29 VPS4B VWA5A WARS1 WDR1 WDR77 WNT3 XPNPEP1 XRCC6 YARS1 YBX2 YWHAB YWHAE YWHAG YWHAQ YWHAZ ZNF850 ZP2 ZP3 ZP4

Column: NIHMS1974258-supplement-Source_data_ED_3.xlsx-ExtendedDataFigure_3-GeneSymbol
Genes (1049): AARS1 ABCE1 ABCF1 ABCF2 ABHD14B ABRACL ACAA2 ACACB ACADM ACAT1 ACAT2 ACLY ACO2 ACP1 ACTB ACTG2 ACTN1 ACTN4 ACTR1A ACTR2 ACTR3 ADH1B ADH5 ADK ADPRS ADRM1 ADSL ADSS2 AGL AHCY AIMP1 AIP AK2 AKR1A1 AKR1B1 AKR1B10 AKR1C1 AKR1C8 AKR7A2 ALB ALDH16A1 ALDH2 ALDH7A1 ALDH9A1 ALDOA ALDOC ALG8 ALOX15B AMDHD1 ANP32A ANP32B ANP32E ANXA1 ANXA11 ANXA3 ANXA4 ANXA5 ANXA7 AOX1 AP1B1 AP2A2 AP2B1 AP2M1 AP3D1 APEX1 APOB ARCN1 ARF1 ARF4 ARHGDIA ARL8B ARPC1A ARPC2 ARPC3 ARPP19 ASF1A ASL ASPSCR1 ATG7 ATIC ATOX1 ATP1A1 ATP5F1A ATP5F1B ATP5F1C ATP5MC2 ATP5PD ATP6V1A ATP6V1B2 ATP6V1D ATP6V1E1 ATP6V1F ATP6V1G1 ATP6V1H BAG6 BDH2 BIN1 BKGD BOLA2B BPNT1 BTF3 BTF3L4 BUB3 BZW1 C11orf98 C2orf76 CAB39 CAB39L CAD CALM1 CALR CAND1 CAP1 CAPN1 CAPN8 CAPNS1 CAPRIN1 CAPZA1 CAPZA2 CARHSP1 CARS1 CASP6 CASP7 CAST CAT CBR1 CBX3 CCDC25 CCT2 CCT3 CCT4 CCT5 CCT6A CCT7 CCT8 CDC25B CDC37 CDC42 CDK1 CDV3 CERT1 CETN2 CFAP20 CFL1 CHMP1A CHMP4B CHURC1-FNTB CIAPIN1 CIRBP CISD1 CKB CKS2 CLIC1 CLNS1A CLTB CLTC CMPK1 CNBP CNDP2 CNOT8 COPA COPB1 COPB2 COPG1 COPS2 COPS3 COPS4 COPS5 COPS6 COPS7B COPS8 CORO1C COTL1 COX6B1 CPNE1 CPNE3 CPT2 CRK CRKL CRYZL1 CSE1L CSNK2A1 CSRP2 CSTB CTBS CTPS1 CTSC CTTN CUL3 CUL5 CWF19L1 CYB5A CYB5R3 CYC1 CYCS CYP2E1 DAO DAP DAPL1 DARS1 DBI DBNL DCPH1 DCPS DCTD DCTN1 DCTN2 DCXR DDAH1 DDB1 DDX1 DDX18 DDX20 DDX39B DDX3X DDX4 DDX6 DECR2 DENR DHDH DHFR DHODH DHRS11 DHRS12 DHX15 DHX9 DLD DLGAP5 DNA2 DNAJA1 DNAJA2 DNAJC2 DNAJC9 DNM1L DNPEP DNPH1 DOCK7 DPCD DPP3 DRG1 DRG2 DTD2 DTYMK DUT DYNC1H1 DYNC1I2 DYNC1LI1 DYNLL1 DYNLL2 ECH1 ECHS1 EDF1 EEF1A1 EEF1AKMT2 EEF1B2 EEF1D EEF1G EEF2 EFTUD2 EIF1AX EIF1B EIF2A EIF2AK2 EIF2B1 EIF2S1 EIF2S2 EIF2S3 EIF3A EIF3B EIF3CL EIF3D EIF3E EIF3F EIF3G EIF3I EIF3J EIF3K EIF3L EIF4A1 EIF4A3 EIF4B EIF4E EIF4E3 EIF4ENIF1 EIF4G1 EIF4H EIF5 EIF5A EIF5B ELAVL1 ELOB EMC1 EMC8 EML2 EML4 ENDOU ENO1 ENSA EPB41L3 EPRS1 ESD ETF1 FABP4 FAHD2A FAM114A1 FARSA FARSB FBL FBP2 FEN1 FH FKBP10 FKBP1A FKBP2 FKBP3 FKBP4 FLNA FLNB FLNC FNTA FSCN1 FTCD FTH1 FUBP1 FUCA1 FUS G3BP1 G3BP2 G6PD GALE GALK1 GALK2 GALM GAMT GANAB GAPDH GARS1 GART GBE1 GBP2 GCA GCLM GCN1 GDI1 GDI2 GEMIN5 GET3 GGPS1 GINS4 GLO1 GLOD4 GLOD5 GLRX GLRX3 GLUL GMDS GMFB GMPS GNL1 GNPDA1 GNPDA2 GOT1 GOT2 GPD1 GPI GPS1 GPX1 GPX4 GRHPR GRPEL1 GSN GSPT1 GSTA1 GSTA4 GSTK1 GSTM1 GSTO1 GSTT1 GTF2F2 GYG1 GYS1 H1-8 H2AC21 H2AX H3C15 H6PD HABP4 HACL1 HADHA HAGH HARS1 HAT1 HBZ HDLBP HINT1 HIP1R HMBS HMGB2 HMGB3 HNRNPA0 HNRNPA1 HNRNPA2B1 HNRNPAB HNRNPDL HNRNPK HPCAL1 HPGDS HPRT1 HSD17B10 HSD17B4 HSDL2 HSP90AB1 HSP90B1 HSPA4 HSPA5 HSPA8 HSPA9 HSPD1 HSPE1 HSPH1 HUWE1 HYOU1 IARS1 IDH1 IDH3B IDH3G IGF2BP3 IKZF4 ILF2 IMPA2 IMPDH1 IPO4 IPO5 IPO7 IPO8 IPO9 ISOC1 IST1 ITLN2 KARS1 KCNAB2 KCNJ13 KIAA1143 KIF20A KIF5A KIF5B KIFBP KLHDC4 KPNA2 KPNA3 KPNA6 KPNB1 KRT18 KRT19 KRT5 KTN1 LAP3 LARS1 LDHA LDHB LGALS3 LIG1 LOC102724023 LPP LRPAP1 LRRC40 LSM14A LSM4 LSM6 LSM7 LTA4H LTF LYPLA2 MAGOH MAGT1 MAP2K1 MAP4 MAPK1 MAPK12 MAPRE1 MAPRE2 MARCKS MARCKSL1 MARS1 MCM2 MCM3 MCM3AP MCM4 MCM5 MCM6 MCM7 MCMBP MCTS1 MDH1 MDH2 ME2 MEMO1 METAP1 METAP2 MGST3 MLEC MOGS MOV10 MPI MPST MRI1 MSH6 MSN MTA2 MTAP MTCH2 MTHFD1 MVP MYG1 MYH10 MYH9 MYL12B MYL6 MYL9 MYOF NAA10 NAA15 NAA35 NAA50 NACA NANS NAP1L1 NAPA NAPG NARS1 NASP NAXE NDRG2 NDRG3 NDUFB5 NDUFS2 NDUFS3 NDUFV2 NECAP1 NHERF1 NIPSNAP2 NIT2 NME2 NMRAL1 NMT1 NPEPL1 NPL NPM1 NPM2 NPM3 NQO1 NSF NSFL1C NSUN2 NT5DC1 NUBP1 NUBP2 NUCLEOLIN NUDC NUDCD1 NUDCD3 NUDT16 NUP133 NUP160 NUP50 NUP62 NUP88 NUP93 NUP98 NUTF2 NXPE2 OGA OGFR OLA1 ORC4 OSBP OSGEP OTOGL OXSR1 P4HB PA2G4 PABPC1L PABPN1L PADI2 PAFAH1B1 PAFAH1B2 PAICS PAK2 PARK7 PARN PARP1 PBDC1 PC PCBD2 PCBP2 PCCA PCCB PCLAF PCMT1 PCNA PCYOX1 PDAP1 PDCD4 PDCD5 PDCD6IP PDHA1 PDHB PDHX PDIA3 PDIA4 PDIA5 PDIA6 PDLIM1 PDPK1 PEBP1 PEPD PFAS PFDN4 PFDN5 PFKM PFN1 PGAM2 PGD PGK1 PGM1 PGM2 PGM3 PHB2 PHPT1 PIN4 PIP4K2C PITPNB PITRM1 PIWIL1 PKM PLD3 PLIN2 PLIN3 PLK1 PLPBP PLS3 PMM2 PNPO POLD1 POLE3 PON2 PPA1 PPA2 PPIB PPID PPIE PPIF PPIH PPM1A PPM1B PPM1E PPM1G PPP1CB PPP1R7 PPP2CB PPP2R1B PPP2R2A PPP2R2D PPP2R5A PPP3CA PPP5C PPP6C PRDX1 PRDX2 PRDX3 PRDX5 PRDX6 PREP PRIM1 PRKACB PRKAR2A PRKRA PRMT1 PRMT5 PRPF19 PRPF8 PRPS1 PRPS2 PRPSAP2 PRXL2B PSAT1 PSMA1 PSMA2 PSMA3 PSMA4 PSMA5 PSMA6 PSMA7 PSMB1 PSMB2 PSMB3 PSMB4 PSMB5 PSMB6 PSMB7 PSMC1 PSMC2 PSMC3 PSMC4 PSMC5 PSMC6 PSMD1 PSMD10 PSMD11 PSMD12 PSMD13 PSMD14 PSMD2 PSMD3 PSMD4 PSMD5 PSMD6 PSMD7 PSMD8 PSMD9 PSME1 PTER PTGR1 PTMA PTPA PTPN11 PTRH2 PUDP PURA PXMP2 PYGL PYM1 QARS1 QDPR RAB10 RAB11B RAB14 RAB1A RAB2A RAB5A RAB5B RAB7A RABIF RAC1 RACK1 RAD23B RAN RANBP1 RANGAP1 RAP1GDS1 RARS1 RASA1 RBBP7 RBBP9 RBP1 RBP2 RCC2 REXO2 RFC2 RFC3 RFC4 RFC5 RHEB RHOA RIDA RIF1 RNASEH2A RNF113A RNPEP RPA1 RPE RPIA RPL10 RPL11 RPL12 RPL13 RPL13A RPL14 RPL15 RPL17 RPL18 RPL18A RPL19 RPL21 RPL22 RPL23 RPL23A RPL24 RPL27 RPL27A RPL28 RPL29 RPL3 RPL30 RPL31 RPL32 RPL34 RPL35A RPL36A RPL37A RPL38 RPL4 RPL5 RPL6 RPL7 RPL7A RPL8 RPLP0 RPLP2 RPS10 RPS11 RPS12 RPS13 RPS15 RPS15A RPS16 RPS17 RPS18 RPS19 RPS2 RPS20 RPS21 RPS23 RPS24 RPS27 RPS27A RPS27L RPS3 RPS3A RPS4X RPS5 RPS6 RPS6KA1 RPS6KA3 RPS6KB1 RPS7 RPS8 RPS9 RPSA RRM1 RTCA RTCB RTRAF RUVBL1 RUVBL2 RWDD1 S100A11 SACM1L SAE1 SARS1 SAT2 SBDS SCP2 SDCBP SEC11A SEC13 SEC24D SEC31B SEPTIN2 SEPTIN7 SEPTIN9 SERPINA1 SERPINB1 SERPINB6 SET SETD3 SF3A3 SF3B1 SF3B3 SFPQ SGTA SH3BGRL SH3BGRL3 SHMT1 SHMT2 SIGLEC12 SIVA1 SKIC2 SKIC3 SKP1 SLC25A3 SLC25A4 SLITRK5 SMARCA5 SMARCAD1 SMARCC1 SMC2 SMC3 SNCG SND1 SNRNP200 SNRNP70 SNRPD2 SNRPF SNRPN SNX1 SNX12 SNX5 SOD1 SORD SPR SPTAN1 SPTBN1 SRI SRM SSB SSR4 SSRP1 ST13 STARD10 STIP1 STMN1 SUB1 SUCLA2 SUCLG1 SULT1A1 SULT6B1 SUMO2 SUMO3 SUPT16H SYAP1 TACC3 TAGLN2 TALDO1 TARS1 TATDN1 TATDN3 TBC1D24 TBCA TBCB TBCD TCP1 TEP1 TES TFG TFRC THAP4 THNSL2 THOP1 THUMPD3 TIA1 TKT TKTL2 TLN1 TLN2 TMSB15A TNPO1 TOLLIP TP53I3 TPD52 TPI1 TPM1 TPM3 TPR TPRKB TPT1 TRIM69 TRMT112 TRMT61A TSG101 TSN TSNAX TTC39B TTLL12 TUBA1A TUBA1B TUBA1C TUBA3C TUBB2B TUBB3 TUBB4B TUBG1 TXN TXNDC12 TXNDC17 TXNDC5 TXNDC9 TXNL1 TXNRD1 TYMS TYW2 U2AF2 UAP1L1 UBA1 UBA2 UBA6 UBE2C UBE2D2 UBE2D4 UBE2G1 UBE2I UBE2K UBE2L3 UBE2N UBE2V1 UBE2V2 UBE3A UBFD1 UBLCP1 UBQLN4 UBXN1 UCHL1 UCHL3 UCHL5 UFC1 UGDH UGP2 UMPS UQCRC2 UROC1 UROD UROS USP14 USP4 USP5 VAPB VARS1 VAT1 VBP1 VCL VCP VDAC1 VDAC3 VLDLR VPS29 VPS35 VPS4B VTA1 VWA5A WARS1 WBP11 WDHD1 WDR1 WDR77 XPNPEP1 XPO1 XPO7 XRCC5 XRCC6 YARS1 YBX2 YKT6 YWHAB YWHAE YWHAQ YWHAZ ZC3H18 ZP3 ZP4

Column: NIHMS1974258-supplement-Source_data_ED_6.xlsx-ExtendedDataFigure_6_CAfilters-GeneSymbol; NIHMS1974258-supplement-Supplementary_tables.xlsx-ST3_CA_Filters-GeneSymbol
Genes (1139): AARS1 AASS ABAT ABCE1 ABCF1 ABCF2 ABHD14B ABRACL ACAA1 ACAA2 ACAD9 ACADL ACADM ACADS ACAT1 ACAT2 ACLY ACO2 ACOT13 ACP1 ACTB ACTG2 ACTN1 ACTN4 ACTR1A ACTR2 ACTR3 ADH1B ADH5 ADK ADRM1 ADSL ADSS2 AFG3L2 AGL AGPS AHCY AHSA1 AIFM1 AIMP1 AIMP2 AK2 AKR1A1 AKR1B1 AKR1B10 AKR1C2 AKR1C8 AKR7A2 AKT2 ALB ALDH16A1 ALDH18A1 ALDH2 ALDH6A1 ALDH7A1 ALDH9A1 ALDOA ALDOC ALOX15B AMDHD1 ANKFY1 ANP32B ANP32E ANXA1 ANXA3 ANXA4 ANXA5 ANXA7 AOX1 AP1B1 AP1G1 AP1M1 AP1S1 AP2A2 AP2B1 AP2M1 AP2S1 APEX1 APOB APPL1 ARCN1 ARF1 ARHGDIA ARIH1 ARIH2 ARL2 ARL3 ARPC1A ARPC2 ARPC4 ARPC5 ARPC5L ARPP19 ASF1A ASL ATAD3B ATG3 ATG7 ATIC ATOX1 ATP5F1A ATP5F1B ATP5F1C ATP5F1D ATP5F1E ATP5IF1 ATP5MC2 ATP5MF ATP5MG ATP5MJ ATP5PB ATP5PD ATP5PF ATP5PO ATP6V1A ATP6V1B2 ATP6V1C1 ATP6V1D ATP6V1E1 ATP6V1F ATP6V1G1 ATP6V1H BCCIP BDH2 BKGD BOLA2B BPNT1 BTF3 BTF3L4 BZW1 C11orf68 C11orf98 C1QBP C2orf76 CAB39L CACYBP CAD CALM1 CALR CAND1 CAP1 CAPN1 CAPN2 CAPN8 CAPNS1 CAPRIN1 CAPZA2 CAPZB CARHSP1 CARS1 CASP7 CAT CBR1 CCDC25 CCT2 CCT3 CCT4 CCT5 CCT6A CCT7 CCT8 CD200 CDC37 CDK1 CDV3 CERT1 CFL1 CHAF1A CHAF1B CHD4 CHMP1A CHMP2B CHORDC1 CHRAC1 CHURC1-FNTB CIAPIN1 CIRBP CKAP5 CKB CLIC1 CLNS1A CLTA CLTB CLTC CLUH CMPK1 CNDP2 COPA COPB1 COPB2 COPE COPG1 COPS2 COPS3 COPS4 COPS5 COPS6 CORO1C COTL1 COX4I2 COX5A COX5B COXFA4 CPNE1 CPNE3 CPT2 CRK CRYZ CRYZL1 CS CSE1L CSNK2A1 CSNK2A2 CSNK2B CSRP2 CSTB CTPS1 CTSC CTSD CTTN CUL1 CUL3 CUL4B CUL5 CYB5R3 CYC1 CYCS DAO DAPL1 DARS1 DBI DBNL DBT DCPS DCTD DCTN1 DCTN2 DCUN1D1 DDAH1 DDB1 DDT DDX1 DDX20 DDX39B DDX3X DDX4 DDX43 DDX46 DDX6 DECR1 DECR2 DENR DHDH DHFR DHRS11 DLAT DLD DLST DNA2 DNAJA1 DNAJA2 DNAJB1 DNAJC2 DNAJC9 DNM1L DNMT1 DNPEP DOCK7 DPCD DPP3 DPP9 DRG1 DRG2 DTYMK DUT DYNC1H1 DYNC1I2 DYNC1LI1 DYNLL1 DYNLRB1 DYNLT1 ECD ECH1 ECHS1 ECI1 EEF1A1 EEF1A2 EEF1B2 EEF1D EEF1G EEF2 EFTUD2 EHD2 EIF2A EIF2AK2 EIF2B1 EIF2B2 EIF2B3 EIF2B4 EIF2B5 EIF2S1 EIF2S2 EIF2S3 EIF3A EIF3B EIF3CL EIF3D EIF3E EIF3F EIF3G EIF3H EIF3I EIF3J EIF3K EIF3L EIF3M EIF4A1 EIF4B EIF4E EIF4E3 EIF4EBP2 EIF4ENIF1 EIF4G1 EIF5A EIF5B ELOB EML2 EML4 ENDOU ENO1 EPB41L3 EPRS1 ESD ETF1 ETFA ETFB FABP4 FAHD2A FAM114A1 FAM162A FARSB FAU FBL FCGBP FECH FEN1 FH FKBP2 FKBP3 FKBP4 FLNA FNTA FSCN1 FTCD FTH1 FUCA1 FUS G3BP1 G3BP2 G6PD GALE GALM GALT GAMT GAPDH GARS1 GART GBE1 GBP2 GCA GCN1 GDI2 GEMIN5 GET3 GET4 GFI1 GFPT1 GLO1 GLOD4 GLOD5 GLRX GLRX3 GLRX5 GLUD1 GMDS GMFB GMPS GNL1 GNPDA1 GNPDA2 GOT1 GOT2 GPI GPN2 GPS1 GPX1 GPX4 GRHPR GRSF1 GSN GSPT1 GSTA1 GSTK1 GSTM1 GSTO1 GSTT1 GYG1 GYS1 H1-8 H2AC1 H3-3A H3C15 HABP4 HACL1 HADH HADHA HADHB HARS1 HAT1 HBE1 HBS1L HBZ HDHD2 HDLBP HEXB HEXD HIBCH HINT1 HIP1R HMBS HMGA2 HMGB2 HMGB3 HNRNPA1 HNRNPAB HNRNPDL HNRNPH1 HNRNPK HPCAL1 HPGDS HPRT1 HSD17B10 HSD17B4 HSD17B6 HSDL2 HSP90AA1 HSP90AB1 HSP90B1 HSPA4 HSPA5 HSPA8 HSPA9 HSPD1 HSPE1 HUWE1 HYPK IARS1 IDE IDH1 IDH2 IDH3A IDH3B IDI1 IFT27 IGF2BP3 IKZF4 IL1R1 ILF2 ILF3 IMMT IMPA1 IMPA2 IMPDH1 IMPDH2 IPO4 IPO5 IPO7 IPO9 ISOC1 IST1 ITGA10 ITLN2 JPT1 KARS1 KIF15 KIF20A KIF5B KLHDC4 KPNA2 KPNA3 KPNA6 KPNB1 KRT18 KRT19 KRT5 LAP3 LARS1 LBH LCMT1 LDHA LDHB LGALS3 LIG1 LOC102724023 LPP LRBA LRRC40 LSM14B LSM2 LSM4 LSM6 LSM7 LSM8 LTA4H LTF LYPLA2 MACROD2 MAD2L1 MAGOH MAN2C1 MAP1B MAP2K1 MAP4 MAPK1 MAPK12 MAPRE1 MAPRE2 MARS1 MCM2 MCM3 MCM4 MCM5 MCM6 MCM7 MCTS1 MDH1 MDH2 ME2 METAP1 METAP2 MGST3 MIF MOV10 MPST MRI1 MSH2 MSH6 MSN MTA2 MTAP MTCH2 MTHFD1L MTPN MVK MVP MYG1 MYH1 MYH10 MYH9 MYL12B MYL6 MYL9 MYOF NAA10 NAA15 NAA40 NAA50 NACA NADSYN1 NAGK NANS NAP1L1 NAP1L4 NARS1 NASP NAXE NDRG2 NDUFA10 NDUFA12 NDUFA3 NDUFA6 NDUFA7 NDUFA8 NDUFA9 NDUFB11 NDUFB9 NDUFS1 NDUFS2 NDUFS3 NDUFS4 NDUFS5 NDUFS6 NDUFS7 NDUFS8 NDUFV1 NDUFV2 NEDD8 NHERF1 NIPSNAP3A NIT2 NME2 NME4 NMRAL1 NMT1 NMT2 NNT NPEPL1 NPL NPM1 NPM2 NPM3 NQO1 NRDC NSF NSFL1C NSUN2 NUCLEOLIN NUDC NUDCD1 NUDT16 NUDT5 NUDT9 NUP107 NUP133 NUP205 NUP37 NUP50 NUP85 NUP93 NUTF2 NXPE2 OAT OLA1 OPLAH OSBP OSGEP OTUB1 OXCT1 OXSR1 P4HB PA2G4 PAAF1 PABPC1 PABPC1L PABPN1 PADI2 PAFAH1B1 PAFAH1B2 PAICS PAK2 PAN2 PARK7 PC PCBD2 PCBP2 PCCA PCCB PCK2 PCLAF PCMT1 PCNA PDAP1 PDCD4 PDCD5 PDCD6IP PDHA1 PDHB PDIA3 PDLIM1 PEPD PFAS PFKM PFN1 PGAM2 PGD PGGT1B PGK1 PGM1 PGM2 PGM3 PHB1 PHB2 PHGDH PHPT1 PIN1 PIN4 PIP4K2C PITHD1 PITPNB PITRM1 PIWIL1 PKM PLAA PLIN3 PLK1 PLPBP PLS3 PM20D1 PMM2 PNPO POFUT3 POLD1 POLD3 POLN POLR1C POLR2B POLR2C PON2 PPA1 PPA2 PPAT PPIB PPID PPIF PPIH PPIL1 PPM1A PPM1G PPME1 PPP1CC PPP1R7 PPP2CA PPP2R1B PPP2R2A PPP2R2D PPP3CA PPP3R1 PPP4C PPP5C PPP6C PRDX1 PRDX2 PRDX3 PRDX4 PRDX5 PRDX6 PREP PRIM1 PRIM2 PRKACB PRKAG2 PRKAR2A PRKRA PRMT1 PRMT5 PRPF19 PRPF4 PRPF8 PRPS1 PRPS2 PRPSAP2 PRTFDC1 PRXL2B PSAT1 PSMA1 PSMA2 PSMA3 PSMA4 PSMA5 PSMA6 PSMA7 PSMB1 PSMB2 PSMB3 PSMB4 PSMB5 PSMB6 PSMB7 PSMC1 PSMC2 PSMC3 PSMC4 PSMC5 PSMC6 PSMD1 PSMD10 PSMD11 PSMD12 PSMD13 PSMD14 PSMD2 PSMD3 PSMD4 PSMD5 PSMD6 PSMD7 PSMD8 PSMD9 PSME1 PTER PTGES3 PTGR1 PTPA PUDP PURA PUS1 PYCR3 PYGL QARS1 QDPR RAB10 RAB11B RAB1A RAB5A RAB8A RABGGTA RABGGTB RABIF RACK1 RAD23B RAN RANBP1 RANGAP1 RAP1GDS1 RARS1 RBBP7 RBP1 RBP2 RCC2 RDX RFC2 RFC3 RFC4 RFC5 RGPD4 RGPD5 RHEB RHOA RIDA RIF1 RNPEP RPA1 RPA2 RPE RPIA RPL10 RPL11 RPL12 RPL13 RPL13A RPL14 RPL15 RPL17 RPL18 RPL18A RPL19 RPL21 RPL22 RPL23 RPL23A RPL24 RPL26 RPL27 RPL27A RPL28 RPL29 RPL3 RPL30 RPL31 RPL32 RPL34 RPL35 RPL35A RPL36 RPL36A RPL37 RPL37A RPL38 RPL39 RPL4 RPL5 RPL6 RPL7 RPL7A RPL8 RPLP0 RPLP1 RPLP2 RPS10 RPS11 RPS12 RPS13 RPS14 RPS15 RPS15A RPS16 RPS17 RPS18 RPS19 RPS2 RPS20 RPS21 RPS23 RPS24 RPS25 RPS27 RPS27L RPS28 RPS3 RPS3A RPS4X RPS5 RPS6 RPS6KA3 RPS7 RPS8 RPS9 RPSA RRM1 RRM2 RSU1 RTCA RTCB RUVBL1 RUVBL2 RWDD1 S100A11 SAE1 SAR1A SARS1 SCP2 SDHB SDHC SDR39U1 SEC31B SEPTIN11 SEPTIN2 SEPTIN7 SEPTIN9 SERPINA1 SERPINB6 SET SETD3 SF3A2 SF3A3 SF3B1 SF3B3 SFPQ SFXN2 SGTA SH3BGRL SH3BGRL3 SH3GLB1 SHMT1 SHMT2 SIVA1 SKIC2 SKIC3 SKIC8 SKP1 SLC25A11 SLC25A13 SLC25A3 SLC25A5 SMARCA5 SND1 SNRNP200 SNRPA1 SNRPD1 SNRPD2 SNRPG SNRPN SNU13 SNUPN SNX1 SNX10 SNX12 SNX2 SNX5 SOD1 SOD2 SORD SPR SPTAN1 SPTBN1 SRI SRM SRPK1 SRRT SRSF1 SRSF5 SSB SSBP1 SSRP1 ST13 STIP1 STMN1 STOML2 SUB1 SUCLA2 SUCLG1 SUCLG2 SULT6B1 SUMO2 SUPT16H SYMPK SYNCRIP SYPL1 TACC3 TACSTD2 TAF15 TAFA4 TAGLN2 TALDO1 TARS1 TBC1D24 TBCB TBCD TCP1 TES TFAM THAP4 THNSL2 THOP1 THUMPD3 TKT TKTL2 TLN1 TLN2 TMSB15A TMSB4X TNIK TNPO2 TOM1 TOMM70 TOP2B TP53I3 TPD52L2 TPI1 TPK1 TPM3 TPMT TPP2 TPT1 TRIM28 TRIM69 TRIM9 TRIP13 TRMT112 TSLIG3A TSTD1 TTC27 TTC39B TTC5 TTC9C TTLL12 TTN TUBA1A TUBA1B TUBA3C TUBB3 TUBB4B TUBG1 TUFM TXN TXNDC17 TXNDC5 TXNDC9 TXNL1 TXNRD1 TYMS U2AF2 UBA1 UBA2 UBA5 UBA6 UBC UBE2C UBE2D2 UBE2G1 UBE2I UBE2K UBE2L3 UBE2M UBE2N UBE2O UBE2V1 UBE2V2 UBL4A UBLCP1 UBQLN4 UBXN1 UCHL1 UCHL3 UCHL5 UFD1 UGDH UGP2 UHRF1 UMPS UPF1 UQCRB UQCRC1 UQCRC2 UQCRFS1 UROC1 UROD USP10 USP14 USP36 USP4 USP47 USP5 USP7 VARS1 VAT1 VBP1 VCL VCP VDAC2 VDAC3 VPS13C VPS26A VPS29 VPS35 VPS35L VPS36 VPS4B VTA1 VWA5A WARS1 WDR1 WDR77 XAB2 XPNPEP1 XPO1 XPO7 XRCC5 XRCC6 YARS1 YBX2 YWHAB YWHAE YWHAQ YWHAZ ZC3H15 ZNG1B ZP3 ZP4

Column: NIHMS1974258-supplement-Source_data_ED_7.xlsx-ExtendedDataFigure_7-GeneSymbol
Genes (10): AP2S1 CCS CIRBP DDX3X G3BP2 GID8 HNRNPA1 ILF3 PCF11 WDR1

Column: NIHMS1974258-supplement-Source_data_figure_3.xlsx-Figure_4d-GeneSymbol; NIHMS1974258-supplement-Source_data_figure_3.xlsx-Figure_4e-GeneSymbol
Genes (9): CCS CIRBP GID8 HNRNPA1 ILF3 MVB12B QRICH1 VGLL4 WDR1

Column: NIHMS1974258-supplement-Supplementary_tables.xlsx-ST1_LLPSdatabase-GeneSymbol
Genes (328): ABL1 AGO2 AHDC1 AKAP8 AKAP8L AKAP9 ANXA11 APC APP AR ATF7IP ATRX ATXN2 AURKB AXIN1 BASP1 BCL11A BLM BRD3 BRD4 C9orf72 CAPRIN2 CARM1 CASP8AP2 CAVIN1 CBX1 CBX2 CBX5 CCAR2 CCNT1 CDCA8 CDK9 CEBPB CELF4 CELF6 CGAS CIRBP COIL CPEB1 CPEB2 CPEB3 CPSF6 CPSF7 CRYGD CSE1L CSTF2 CSTF2T CTCF CTNNB1 DAXX DAZ1 DAZ3 DAZ4 DAZAP1 DCP1A DCP1B DCP2 DDX1 DDX21 DDX3X DDX4 DDX6 DKC1 DLG4 DLGAP1 DLX3 DNAJA1 DNAJB1 DVL2 DYRK1A DYRK3 EIF2A EIF3A EIF4EBP2 EIF4G1 EIF4G2 EIF4H ELAVL1 ELF2 ELN EN2 ESR1 EWSR1 FBL FBN1 FIGN FMR1 FUS FYN G3BP1 G3BP2 GARIN3 GATA3 GKAP1 GLI3 GNL2 GOLGA2 GPSM1 GRAP2 GRB2 GRIP1 HNRNPA0 HNRNPA1 HNRNPA1L2 HNRNPA2B1 HNRNPA3 HNRNPAB HNRNPD HNRNPDL HNRNPF HNRNPH1 HNRNPH2 HNRNPH3 HNRNPK HNRNPR HNRNPUL1 HOMER3 HOXA13 HOXD13 HSPA1A HSPB1 HSPB2 HSPB3 HTR1A HTT IAPP IGF2BP1 IGF2BP2 INTS4 IPO5 ITSN1 KDM6A KDM7A KEAP1 KHDRBS1 KMT2D KPNA2 KPNB1 LAT LCP2 LEMD2 LGALS3 LSM1 LSM2 LSM3 LSM4 LSM5 LSM6 LSM7 MAP1LC3B MAP3K15 MAPT MATR3 MDC1 MDM2 MECP2 MED1 METTL5 MEX3B MEX3C MKI67 MORC3 MYC NANOG NAT10 NBR1 NCBP1 NCBP2 NCK1 NCOA3 NELFE NFE2L2 NOLC1 NONO NPAT NPHS1 NPM1 NR2C1 NR3C1 NUCLEOLIN NUDT21 NUP153 NUP98 PABPC1 PARN PCED1A PCNT PIAS1 PIAS2 PIAS3 PLK4 PML POLR1B POLR1E POLR2A POU5F1 PRC1 PRKAR1A PRMT1 PRMT6 PRMT7 PRNP PSPC1 PTBP1 PTPN11 RACK1 RAD23B RAD51 RAD52 RARA RBBP4 RBFOX1 RBM12 RBM14 RBM3 RBM4B RBM7 RBMX RELA RIMBP2 RIMS1 RING1 RNF168 RNF8 RRP1 RUNX2 RUNX3 RUVBL2 RXRG SAFB SAFB2 SAMD4A SART3 SATB1 SFPQ SGO1 SHANK3 SIRT7 SMAD3 SMARCA2 SMARCA4 SMARCE1 SMN2 SNAPC1 SNAPC3 SNRNP70 SOD1 SON SOS1 SOX2 SOX9 SP1 SP100 SPOP SQSTM1 SRRM1 SRRM2 SRSF1 SRSF10 SRSF2 SS18L1 STAT3 STAU1 STING1 STK39 SUMO1 SUMO3 SURF6 SYN1 SYN2 SYNGAP1 TACC3 TAF15 TARDBP TBP TCOF1 TERF2 TFEB TGS1 TIA1 TIAL1 TJP1 TJP2 TJP3 TNPO1 TNRC6B TOE1 TOP1 TOP2A TOPBP1 TP53 TP53BP1 TPX2 TRNP1 TSLIG3A U2AF2 UBAP2L UBC UBE2I UBQLN1 UBQLN2 UBQLN4 UBTF USP42 UTP6 VHL WASL WNK1 WNK4 WRAP53 WRN WWTR1 XPO1 XRN1 XRN2 YAP1 YTHDC1 YTHDF1 YTHDF2 YTHDF3 YY1 ZC3H6 ZFP36 ZFP36L1 ZHX1 ZNF207 ZNF335 ZNFX1

Column: NIHMS1974258-supplement-Supplementary_tables.xlsx-ST3_Filtration_Chromatography_2-GeneSymbol
Genes (854): AARS1 ABCE1 ABCF1 ABCF2 ABHD14B ACAA2 ACLY ACO1 ACO2 ACP1 ACTB ACTG2 ACTN1 ACTN4 ACTR1A ACTR2 ACTR3 ADH1B ADH5 ADK ADPRH ADPRM ADRM1 ADSL ADSS2 AGL AHCY AHSA1 AIMP1 AK2 AKR1A1 AKR1B1 AKR1B10 AKR1C3 AKR1C8 AKR7A2 ALDH16A1 ALDH2 ALDH6A1 ALDH7A1 ALDH9A1 ALDOA ALDOC ALOX15B AMDHD1 ANXA1 ANXA3 ANXA4 ANXA5 ANXA7 AOX1 AP1B1 AP1G1 AP2A2 AP2B1 AP2M1 AP2S1 APEX1 APRT ARCN1 ARF1 ARHGDIA ARL3 ARPC1A ARPC2 ARPC4 ASF1A ASL ATG7 ATIC ATOX1 ATP5F1A ATP5F1B ATP5IF1 ATP5MC2 ATP5PD ATP6V1A ATP6V1B2 ATP6V1C1 ATP6V1D ATP6V1E1 ATP6V1H BCCIP BDH2 BKGD BOLA2B BTF3 BTF3L4 BZW1 C11orf98 C2orf76 CAB39 CAB39L CAD CALM1 CAND1 CAP1 CAPN1 CAPN2 CAPN8 CAPNS1 CAPRIN1 CAPZA1 CAPZB CARHSP1 CARS1 CASP7 CAT CBR1 CCDC25 CCS CCT2 CCT3 CCT4 CCT5 CCT6A CCT7 CCT8 CDC34 CDC37 CDC42 CDV3 CERT1 CFL1 CHAF1A CHAF1B CHMP1A CHURC1-FNTB CIAPIN1 CIRBP CKB CLIC1 CLTC CLUH CMPK1 CNDP2 COPA COPB1 COPB2 COPG1 COPS2 COPS4 COPS5 COPS6 COPZ1 CORO1C COX5A CPNE1 CPNE3 CRYZL1 CSDE1 CSE1L CSNK2A1 CSNK2A2 CSRP2 CSTB CTNNBL1 CTPS1 CTTN CUL1 CUL3 CUL5 DAPL1 DARS1 DBI DBNL DCPH1 DCPS DCTD DCTN1 DDAH1 DDB1 DDI2 DDX1 DDX20 DDX39B DDX46 DDX6 DECR2 DENR DHDH DHFR DHRS11 DHX15 DNA2 DNAJC2 DNAJC9 DNMT1 DNPEP DPCD DPP3 DRG1 DRG2 DTYMK DUT DYNC1H1 DYNC1I2 DYNC1LI1 DYNLL1 DYNLRB1 EEF1A1 EEF1B2 EEF1D EEF1G EEF2 EFTUD2 EHD1 EIF1AX EIF2A EIF2B2 EIF2B3 EIF2B4 EIF2B5 EIF2S1 EIF2S2 EIF2S3 EIF3A EIF3B EIF3CL EIF3D EIF3E EIF3F EIF3G EIF3H EIF3I EIF3J EIF3K EIF3L EIF4A1 EIF4B EIF4E EIF4E3 EIF4ENIF1 EIF4G1 EIF4H EIF5 EIF5A EIF5B EIF6 EML2 EML4 ENDOU ENO1 EPB41L3 EPRS1 ESD ETF1 FABP4 FAHD2A FARSA FARSB FAU FBL FCGBP FEN1 FH FKBP3 FKBP4 FLNA FNTA FSCN1 FTCD FTH1 FUS G3BP1 G3BP2 G6PD GALE GALK2 GALM GALT GAMT GAPDH GARS1 GART GBE1 GCA GCN1 GDI2 GEMIN4 GEMIN5 GET3 GFPT1 GINS4 GLO1 GLOD4 GLRX3 GMDS GMFB GMPS GNL1 GNPDA1 GOT1 GOT2 GPI GPS1 GPX1 GPX4 GRHPR GSN GSPT1 GSTA1 GSTM1 GSTO1 GSTT1 GYG1 GYS1 H1-8 H3-3A H3C15 HABP4 HADHA HADHB HARS1 HAT1 HBZ HDAC2 HDGF HDLBP HINT1 HIP1R HMBS HMGA2 HMGB2 HNRNPA0 HNRNPA1 HNRNPDL HNRNPK HPGDS HPRT1 HSD17B4 HSD17B6 HSP90AB1 HSPA4 HSPA5 HSPA8 HSPD1 HSPE1 HSPH1 HUWE1 IARS1 IDE IDH1 IDI1 IGF2BP3 IKZF4 IMPA2 IMPDH1 IMPDH2 IPO5 IPO7 IPO9 ISOC1 ITLN2 KARS1 KIF20A KIF5B KPNA2 KPNA3 KPNA6 KPNB1 LAP3 LARS1 LDHA LDHB LGALS3 LIG1 LOC102724023 LPP LSM14A LSM14B LSM4 LSM6 LSM7 LTA4H LTF LYPLA2 MACROD2 MAN2C1 MAP1B MAP2K1 MAP4 MAPK1 MAPRE1 MAPRE2 MARS1 MCM2 MCM3 MCM4 MCM5 MCM6 MCM7 MCTS1 MDH1 MDH2 METAP1 METAP2 MIF MOV10 MPST MRI1 MSH2 MSH6 MSN MTAP MTHFD1 MTPN MVP MYG1 MYH10 MYH9 NAA10 NAA15 NAA50 NACA NADSYN1 NAGK NANS NAP1L1 NAP1L4 NARS1 NASP NAXE NDRG2 NEDD8 NHERF1 NHERF2 NIT2 NME2 NMRAL1 NMT1 NPEPL1 NPL NPM1 NPM2 NPM3 NQO1 NSF NSFL1C NSUN2 NUCLEOLIN NUDC NUDCD1 NUDT5 NUP107 NUP133 NUP205 NUP85 NUP93 NUTF2 NXPE2 OGA OLA1 OPLAH OSBP OSGEP OTUB1 OXSR1 P4HB PA2G4 PAAF1 PABPC1L PADI2 PAFAH1B1 PAICS PAK2 PARK7 PARP1 PC PCBD2 PCBP2 PCNA PDAP1 PDCD4 PDCD6IP PDHB PDLIM1 PDXK PEPD PFAS PFKM PFN1 PGAM2 PGD PGK1 PGM1 PGM2 PGM3 PHGDH PHPT1 PIP4K2C PITHD1 PITPNA PITPNB PIWIL1 PKM PLAA PLPBP PLS3 PMM2 PNPO POFUT3 POLA1 POLD1 POLD3 POLR2B PPA1 PPA2 PPAT PPCS PPIB PPIE PPIF PPIL1 PPIL3 PPM1A PPM1G PPP1CA PPP1CB PPP1R7 PPP2CA PPP2CB PPP2R1B PPP2R2A PPP2R2D PPP3CA PPP3CB PPP5C PPP6C PRDX1 PRDX2 PRDX5 PRDX6 PREP PRIM1 PRKACB PRKAR1A PRKAR2A PRMT1 PRMT5 PRPF19 PRPF8 PRPS1 PRPS2 PRPSAP2 PSAT1 PSMA1 PSMA2 PSMA3 PSMA4 PSMA5 PSMA6 PSMA7 PSMB1 PSMB2 PSMB3 PSMB4 PSMB5 PSMB6 PSMB7 PSMC1 PSMC2 PSMC3 PSMC4 PSMC5 PSMC6 PSMD1 PSMD10 PSMD11 PSMD12 PSMD13 PSMD14 PSMD2 PSMD3 PSMD4 PSMD6 PSMD7 PSMD8 PSMD9 PTGES3 PTGR1 PTPN11 PTRH2 PWP1 PYCR3 PYGL QARS1 QDPR RAB11B RAB1A RAB2A RAB5A RABGGTA RABGGTB RABIF RAC1 RACK1 RAD23B RAN RANBP1 RANGAP1 RAP1GDS1 RARS1 RBBP7 RBP1 RBP2 RCC2 RDX REXO2 RFC3 RHEB RHOA RIDA RNF113A RNPEP RPA1 RPE RPIA RPL10 RPL11 RPL12 RPL13 RPL13A RPL14 RPL15 RPL17 RPL18 RPL18A RPL19 RPL21 RPL22 RPL23 RPL23A RPL24 RPL26 RPL27 RPL27A RPL28 RPL29 RPL3 RPL30 RPL31 RPL32 RPL34 RPL35 RPL35A RPL36 RPL36A RPL37A RPL38 RPL39 RPL4 RPL5 RPL6 RPL7 RPL7A RPL8 RPLP0 RPLP2 RPS10 RPS11 RPS12 RPS13 RPS14 RPS15 RPS15A RPS16 RPS17 RPS18 RPS19 RPS2 RPS20 RPS21 RPS23 RPS24 RPS25 RPS27 RPS27L RPS28 RPS3 RPS3A RPS4X RPS5 RPS6 RPS6KA3 RPS7 RPS8 RPS9 RPSA RRM1 RRM2 RTCA RTCB RTRAF RUVBL1 RUVBL2 RWDD1 S100A11 SAE1 SARS1 SCRN2 SEPTIN11 SEPTIN2 SEPTIN7 SEPTIN9 SERPINB6 SET SETD3 SF3B2 SF3B3 SH3BGRL SH3BGRL3 SHMT1 SKIC2 SKIC3 SKIC8 SLC25A5 SMARCA5 SMC2 SND1 SNRNP200 SNRNP40 SNRPD1 SNRPD2 SNRPN SNX1 SNX12 SNX5 SOD1 SORD SPR SRI SRM SRPK1 SRSF1 SSB SSRP1 ST13 STIP1 STMN1 SUB1 SUCLG1 SULT6B1 SUMO2 SUPT16H TACC3 TAF15 TAGLN2 TALDO1 TARS1 TBCB TBCD TCP1 TFG TFRC THAP4 THNSL2 THOP1 THUMPD3 TKT TKTL2 TLN1 TLN2 TMSB4X TNPO1 TOM1 TP53I3 TPI1 TPP2 TPT1 TRIM28 TRIM69 TRIM9 TRIP13 TSLIG3A TSNAX TSR1 TTC27 TTC39B TTLL12 TUBA1A TUBA1B TUBA3C TUBB2B TUBB4B TWF2 TXN TXNDC17 TXNDC9 TXNL1 TXNRD1 TYMS U2AF2 UBA1 UBA2 UBA5 UBA6 UBC UBE2D2 UBE2D4 UBE2G1 UBE2I UBE2K UBE2L3 UBE2M UBE2N UBE2V1 UBE3A UBLCP1 UCHL1 UCHL3 UCHL5 UGDH UGP2 UMPS UNC45A UROC1 UROD USP10 USP14 USP5 USP7 USP9X VAC14 VARS1 VAT1 VBP1 VCL VCP VDAC2 VDAC3 VPS29 VPS35 VPS4B VTA1 VWA5A WARS1 WDR1 WDR77 WRAP53 XAB2 XPNPEP1 XPO1 XPO7 XRCC5 XRCC6 YARS1 YBX2 YWHAB YWHAE YWHAQ YWHAZ ZC3H15 ZPR1
